Paper: PMC11474056 (part 4 of 4)
Gene lists read by software from the paper's tables and supplementary files (Rummagene). Names were converted to human gene symbols, whatever the organism studied; row order is not kept.

Column: pnas.2404841121.sd01.xlsx-Supplemental_Table_8_Fig1G-H-Unnamed_7
Genes (1877): AARS1, ABCC5, ABCD3, ABHD10, ABHD12, ABHD15, ABHD3, ABHD5, ABHD6, ABHD8, ABI3, ABL2, ABTB2, ACAA2, ACADS, ACOT2, ACOT4, ACOX3, ACSF2, ACSL1, ACSL4, ACSL5, ACSS1, ACSS2, ACTL6A, ACTR5, ACVR1, ADA, ADA2, ADAM17, ADAP1, ADAP2, ADCK1, ADCK2, ADCK5, ADH5, ADISSP, ADM, ADNP2, ADO, ADORA2A, ADORA3, ADPRH, ADPRS, AGAP3, AGGF1, AGPAT2, AGPS, AHCYL2, AHRR, AIP, AK4, AKIRIN2, AKNA, AKR1A1, AKR7A2, AKT3, AKTIP, ALAD, ALCAM, ALDH16A1, ALDH3A2, ALDH9A1, ALG14, ALG6, ALKBH8, AMACR, AMDHD1, AMDHD2, AMMECR1L, AMPD3, ANAPC7, ANG, ANGEL1, ANKMY1, ANKMY2, ANKRD39, ANKRD50, ANKS1A, ANKZF1, ANO5, ANTKMT, ANTXR2, AP1S1, AP2S1, AP3M2, APBB1IP, APEH, APEX1, APOL2, APOL6, APOO, AQP9, ARAP2, ARF4, ARFGAP3, ARHGAP12, ARHGAP18, ARHGAP19, ARHGAP24, ARHGAP30, ARHGAP31, ARHGAP9, ARHGDIB, ARHGEF11, ARHGEF40, ARHGEF6, ARID5B, ARL11, ARL3, ARL5B, ARL6IP5, ARL8B, ARMC10, ARMC5, ARMC7, ARMCX1, ARRB1, ARRB2, ARRDC2, ARV1, ASAH1, ASAP2, ASB13, ASCC3, ASRGL1, ATF4, ATF5, ATG16L2, ATG4A, ATG4C, ATP13A2, ATP2B1, ATP2C1, ATP5F1A, ATP5IF1, ATP6AP1, ATP6V0E2, ATP6V1A, ATP6V1D, ATPAF1, AUH, AVPI1, AZIN1, B3GNT8, B4GALT1, B4GALT5, BAALC, BACH1, BAD, BAIAP2, BATF, BATF3, BAZ1A, BBS2, BBS4, BCAT2, BCL11A, BCL2, BCL2A1, BCL2L1, BCL2L11, BCL2L14, BCL3, BCL6, BCOR, BCS1L, BEST1, BID, BIRC2, BIRC3, BIVM, BKGD, BLM, BLOC1S1, BLTP2, BLVRA, BLZF1, BMF, BMI1, BMP1, BNIP3L, BOLA1, BPNT1, BRAF, BRCA2, BRCC3, BRD3, BRI3, BRI3BP, BRPF3, BTAF1, BTG1, BTG2, BTG3, C14orf93, C16orf86, C19orf12, C1orf162, C21orf91, C2CD2, C3orf52, C5AR1, C5orf15, C8orf82, CA13, CAB39L, CABLES1, CACNA2D3, CACYBP, CAD, CALHM2, CALM2, CAMK1, CAMK2G, CAPN1, CARD16, CARD9, CARS2, CASP1, CASP2, CASP4, CASP5, CASP6, CASP7, CASP9, CASZ1, CAT, CATSPER1, CBR3, CBS, CBX1, CC2D1A, CCDC106, CCDC107, CCDC112, CCDC117, CCDC125, CCDC25, CCDC28A, CCDC34, CCDC43, CCDC50, CCDC51, CCDC6, CCDC9B, CCL1, CCL20, CCL23, CCL3, CCL4, CCL5, CCM2, CCNA1, CCNE2, CCNG2, CCNL1, CCNQ, CCNT2, CCR2, CCSAP, CD180, CD1D, CD274, CD300A, CD300LF, CD40, CD44, CD48, CD58, CD69, CD70, CD80, CD83, CD84, CD86, CDC40, CDC42EP2, CDC42EP4, CDCA4, CDIPT, CDK19, CDK5, CDKN1C, CEBPA, CEBPD, CELF1, CELF2, CEMIP2, CEP250, CEP68, CEP85, CERK, CFAP298, CFB, CFLAR, CGN, CHCHD3, CHCHD4, CHIC2, CHID1, CHKA, CHLSN, CHMP5, CHST13, CHST14, CIAO2A, CILK1, CISD2, CKAP2, CKAP5, CKB, CKLF, CLCC1, CLCF1, CLDN14, CLDN7, CLDND1, CLEC1A, CLEC4A, CLIC2, CLIC4, CLIP4, CLMN, CLPP, CLPX, CMTM7, CNKSR3, CNNM2, CNNM3, CNPY3, CNPY4, CNRIP1, COG4, COG6, COMMD3, COMMD7, COMMD8, COMMD9, COPG2, COQ5, COQ9, CORO1B, CORO2A, COTL1, COX11, COX14, COX15, COX5B, COXFA4L3, CPAP, CPNE8, CPOX, CRAT, CREBZF, CREM, CRIM1, CRK, CRLF2, CROT, CRTAP, CSF1R, CSF2, CSF3, CSNK1A1, CSRNP1, CSRP1, CSRP2, CTDSP1, CTDSP2, CTNNBIP1, CTNS, CTPS2, CTSB, CTTN, CUEDC2, CUTA, CUTC, CXCL1, CXCL11, CXCL2, CXCL3, CXCR4, CXXC1, CXXC5, CYB5D1, CYLD, CYP27A1, CYP2R1, CYP7B1, CYRIA, CYTH3, CYTH4, DAB2, DAG1, DAPK1, DARS2, DAXX, DBP, DCAF6, DCTPP1, DCUN1D3, DDAH2, DDB1, DDIT4, DDRGK1, DDX21, DDX59, DEDD2, DEF6, DEF8, DEFB1, DENND1A, DENND4A, DENND5A, DERA, DESI1, DEXI, DGCR6L, DGKH, DGKQ, DGLUCY, DHRS1, DHRS9, DHX58, DIAPH1, DLD, DLL4, DMAC2, DMTF1, DNAAF1, DNAJA1, DNAJB1, DNAJB4, DNAJB5, DNAJB6, DNAJC3, DNAL4, DNASE1L1, DNASE2, DNMT1, DOK2, DOK3, DOP1B, DOT1L, DPY30, DRAM1, DRAM2, DRC10, DTNBP1, DTWD2, DTYMK, DUSP1, DUSP16, DUSP2, DUSP23, DUSP28, DUSP5, DVL3, DYNLL1, DYNLT1, DYRK2, DYRK3, E2F7, EAF1, EBF1, EBI3, EBLN2, ECE1, ECE2, ECH1, ECHS1, ECI1, ECI2, EDA, EDN1, EEF1AKMT3, EEPD1, EFNA4, EGLN1, EGR2, EHD1, EID1, EID3, EIF1, EIF1B, EIF2AK3, EIF4EBP1, EIF5, EIPR1, ELAC2, ELF4, ELL2, ELOF1, ELOVL5, ELOVL7, ENC1, ENDOG, ENOPH1, ENPP2, ENPP4, ENTPD7, EPDR1, EPHB6, EPM2AIP1, EPRS1, ERCC1, ERCC2, EREG, ERLIN2, ESPL1, ESYT1, ETF1, ETFB, ETNK1, ETS2, ETV3, ETV3L, ETV7, EVI2A, EVI2B, EVI5L, EWSR1, EXD2, EXOC5, EXOSC9, EXT1, EYS, EZH2, F3, FADS1, FAM124A, FAM13A, FAM174A, FAM177A1, FAM186B, FAM20C, FAM50B, FAM53B, FAM78A, FANCE, FBXO11, FBXO32, FCAMR, FCHO1, FDX2, FDXR, FECH, FEM1C, FERMT2, FES, FEZ1, FFAR2, FGD3, FGD6, FHOD1, FICD, FIG4, FJX1, FKBP5, FLI1, FLYWCH2, FMNL3, FN3KRP, FNBP4, FNDC3A, FNDC3B, FOS, FOSL1, FOSL2, FOXF1, FOXO3, FOXO4, FOXP1, FPGT, FRAT1, FRAT2, FRMD7, FSCN1, FUBP1, FUT4, FUZ, FXYD5, FZD2, FZD4, FZD6, G0S2, GAB2, GABARAPL1, GABPB1, GADD45B, GALE, GALK1, GALK2, GALM, GALNT3, GALT, GAS2L3, GAS7, GASK1B, GATD3, GBP1, GBP2, GBP3, GBP4, GBP5, GCDH, GCH1, GCHFR, GCLM, GDE1, GEM, GEMIN6, GFPT2, GGA2, GIT1, GLCE, GLE1, GLOD4, GLRX2, GLRX5, GLT8D1, GLUL, GM2A, GMCL1, GMEB1, GMEB2, GMPR2, GNAI2, GNB1L, GNG2, GNPDA1, GOT1, GOT2, GP1BA, GPAM, GPBAR1, GPD1L, GPR132, GPR162, GPR65, GPR84, GPRIN3, GRAMD1A, GRAMD2B, GRAMD4, GRB10, GRK6, GSPT2, GSTM4, GSTP1, GTF2B, GTF2H5, GTF3A, GTPBP1, GTPBP4, GTPBP6, GUCY1A1, GYPC, GZF1, H3-5, HAGH, HAGHL, HAPLN3, HAUS1, HAUS8, HAVCR2, HBP1, HCAR2, HCAR3, HCFC1R1, HCFC2, HCK, HDAC11, HDAC4, HDDC2, HDDC3, HDHD5, HEATR3, HEBP2, HECW2, HELB, HENMT1, HERC2, HERC6, HES1, HES4, HEXA, HEXB, HEXIM2, HEY1, HGD, HHEX, HHLA2, HIBCH, HIF1A, HIRIP3, HIVEP1, HIVEP2, HK1, HLTF, HLX, HMGB2, HMGCL, HMGCS1, HMOX1, HNRNPC, HOMER1, HOMER3, HPS3, HRAS, HRH1, HSPA13, HSPA8, HSPB1, HTRA2, HVCN1, HYAL2, HYCC1, IARS2, IBTK, ICAM1, ICMT, ICOSLG, ID2, IDH1, IDO1, IER2, IER3, IER5, IER5L, IFI30, IFIH1, IFIT3, IFIT5, IFNGR1, IFRD1, IFT172, IFT27, IFT54, IFT56, IFTAP, IGF2R, IGFBP4, IKBIP, IKBKE, IL10, IL10RA, IL12A, IL12B, IL13RA1, IL15, IL15RA, IL16, IL17RC, IL18R1, IL19, IL1A, IL1B, IL1R1, IL1RAP, IL1RN, IL23A, IL27, IL27RA, IL31RA, IL36G, IL4I1, IL7R, IMP3, IMPA2, IMPDH1, ING3, ING4, INO80C, INO80E, INPP4A, INPP4B, INPP5A, INSIG1, INTS9, IPO13, IPO5, IQCE, IRAK2, IRAK3, IRF2BP2, IRF3, IRF4, IRF8, ISCA2, ISG20, ISOC1, ITGA11, ITGAL, ITGB8, ITPRIP, IVD, JAG1, JAK2, JKAMP, JOSD1, KANK1, KANSL2, KAT8, KATNAL1, KATNB1, KBTBD11, KBTBD2, KBTBD7, KCNA3, KCNAB2, KCNE3, KCNJ2, KCNJ5, KCNK13, KCNK5, KCNMB1, KCNN4, KCTD17, KDM6A, KHK, KIAA0040, KIAA0513, KIAA0930, KIF1B, KIF1C, KIF21A, KLF4, KLF5, KLF9, KLHDC3, KLHL21, KLHL24, KMO, KPNA2, KPNB1, KYNU, LACTB2, LAMB3, LAMP3, LAMTOR2, LANCL1, LASP1, LCP2, LDLR, LDLRAP1, LEPROTL1, LFNG, LGR4, LHFPL2, LHFPL6, LILRA5, LIMK1, LIMK2, LIN7B, LITAF, LMAN1, LMAN2L, LONRF1, LPAR6, LPCAT4, LRFN4, LRP11, LRP12, LRPAP1, LRRC23, LRRC25, LRRC28, LRRC3, LRRC32, LRRC45, LRRC8A, LRRFIP2, LSM2, LSM4, LSP1, LSS, LTA, LTA4H, LTB4R, LUC7L, LY9, LY96, LYL1, LYN, LYPD3, LYRM4, LYSMD1, LZTS2, MAF, MAFF, MAFG, MAGEH1, MAML2, MAMLD1, MAN1B1, MAN2A2, MAN2B2, MANEA, MAP2K3, MAP2K6, MAP3K14, MAP3K2, MAP3K3, MAP3K4, MAP3K5, MAP3K8, MAP4K4, MAP6D1, MAPK14, MAPK3, MAPKAPK2, MAPKAPK3, MAPRE2, MARCKS, MARF1, MASTL, MB21D2, MBNL2, MBP, MCCC1, MCEE, MCL1, MCM5, MCM6, MCMBP, MCOLN2, MCTP1, MDH1, MEA1, MED13L, MED15, MED16, MEFV, MEN1, MERTK, METRNL, METTL1, METTL5, MEX3B, MFHAS1, MFN1, MFNG, MFSD2A, MICA, MICALL1, MICB, MID1IP1, MIF4GD, MIMS2, MINDY3, MIPEP, MIS18BP1, MLEC, MLLT6, MLST8, MMS19, MN1, MOAP1, MOB3A, MOCS2, MORC2, MOSPD1, MOSPD2, MPG, MPP1, MPPE1, MPV17, MPZL1, MRE11, MREG, MRPL14, MRPL23, MRPL34, MRPL35, MRPL40, MRPL41, MRPL55, MRPS26, MRPS34, MRPS6, MRTFB, MSANTD3, MSC, MT2A, MTAP, MTF1, MTFMT, MTIF2, MTIF3, MTSS1, MTX1, MVD, MXI1, MYEOV, MYG1, MYL6B, MYO10, MYO18A, MYO1F, MYO1G, MYO6, MYO9B, N4BP2L1, NAB1, NABP1, NABP2, NAF1, NAGK, NAGLU, NAMPT, NAPEPLD, NARS1, NARS2, NBN, NBPF15, NCEH1, NCF1, NCKAP1L, NCKIPSD, NCLN, NDEL1, NDP, NDRG3, NDST2, NDUFA2, NDUFA8, NDUFAF6, NDUFB10, NDUFB5, NDUFB7, NDUFB8, NDUFS6, NDUFS8, NEDD9, NEU4, NFAT5, NFE2L2, NFE2L3, NFKB1, NFKB2, NFKBIA, NFKBID, NFKBIE, NFKBIZ, NFS1, NFXL1, NHERF1, NHSL2, NIBAN1, NIF3L1, NINJ1, NIPSNAP1, NISCH, NKX3-1, NLRC4, NLRP12, NLRX1, NME3, NME4, NMI, NMRAL1, NMT1, NOA1, NOC3L, NOLC1, NOXA1, NPC2, NPL, NPRL2, NR2F6, NR3C1, NR4A2, NR4A3, NRM, NRP2, NSDHL, NSL1, NSMCE1, NSMCE4A, NSUN3, NT5DC1, NT5DC2, NTAN1, NTHL1, NTPCR, NUCB1, NUDCD3, NUDT16, NUDT16L1, NUDT5, NUMB, NUP160, NUP188, NUP214, NUP85, NXT2, OAF, OAS2, OASL, OGFRL1, OGG1, OPRL1, OPTN, ORAI1, ORAI3, OSBPL5, OSGEP, OSGEPL1, OSM, OSR2, OTULINL, OXSR1, OXTR, P2RX4, P2RX7, PACS2, PAFAH1B3, PAFAH2, PAG1, PAK1, PANX1, PAQR4, PAQR7, PARP1, PARP14, PARP2, PARP4, PARVG, PATL1, PCCB, PCGF5, PCK2, PCMTD2, PCNA, PCYOX1, PDCD2L, PDCL3, PDE4B, PDE6D, PDE8A, PDGFB, PDGFRL, PDHB, PDIK1L, PDK4, PDSS1, PDSS2, PEF1, PELI1, PELI3, PER2, PEX1, PEX11B, PEX11G, PFKFB2, PFKFB3, PFKFB4, PGM1, PGM2, PGM2L1, PGPEP1, PHB1, PHF23, PHLDA2, PHLDA3, PHLDB1, PI4K2B, PIGF, PIGQ, PIGV, PIK3R1, PIK3R2, PIK3R5, PIM1, PIM2, PIM3, PINK1, PIP4K2C, PIP4P2, PITPNM1, PKIG, PKN1, PLA1A, PLA2G15, PLA2G4A, PLA2G7, PLAGL1, PLAT, PLAUR, PLCD1, PLCXD1, PLEK, PLEKHA4, PLEKHF1, PLEKHM1, PLK3, PLOD1, PLSCR1, PMAIP1, PMFBP1, PML, PMP22, PMVK, PNPLA1, PNPLA6, PNPLA8, PNPO, PNPT1, PNRC1, PNRC2, POFUT1, POGLUT1, POGLUT3, POLD1, POLG2, POLR1F, POLR2I, POLR3C, POLR3D, POLR3GL, POLRMT, POMT1, PPARG, PPCS, PPM1F, PPM1M, PPOX, PPP1R15A, PPP1R15B, PPP1R7, PPP2R2A, PPP2R3A, PPP2R5D, PPP3CC, PPP4R2, PPRC1, PRADC1, PRDM1, PRDM8, PRDX1, PRDX5, PREPL, PRMT2IP, PRMT6, PRMT7, PROC, PRPF3, PRRT3, PRXL2B, PSD3, PSEN2, PSMA3, PSMA4, PSMA6, PSMD11, PSMG1, PSTPIP1, PSTPIP2, PTBP2, PTDSS2, PTER, PTGER4, PTGES2, PTGR3, PTGS1, PTGS2, PTP4A1, PTPN22, PTPRO, PTX3, PURB, PUS7L, PUSL1, PVR, PWWP2B, PXDC1, PXMP2, PXN, PYCARD, QTGAL, RAB11FIP1, RAB11FIP4, RAB12, RAB20, RAB21, RAB3D, RAB3IL1, RAB40C, RAB42, RAB4B, RAB5IF, RABGEF1, RAD51AP1, RAD51C, RAD51D, RALBP1, RANBP3L, RANGRF, RAP1B, RAP2C, RARA, RASAL1, RASGEF1B, RASGRP1, RASGRP3, RASGRP4, RASL11A, RASSF1, RASSF2, RASSF5, RASSF7, RBBP6, RBBP9, RBM17, RBM4, RBM45, RBM4B, RBMS1, RBMXL1, RBPJ, RCAN1, RCBTB2, RCN2, RCN3, RDX, REEP4, REEP5, REL, RELA, RELB, RENBP, REPS2, REXO2, RFFL, RFNG, RFTN1, RFXANK, RFXAP, RGCC, RGS1, RGS10, RGS12, RGS14, RGS19, RHBDF2, RHCG, RHEBL1, RHOU, RICTOR, RIF1, RIGI, RIN2, RIN3, RIPK1, RIPK2, RLF, RMND5A, RNASEH2A, RNASEL, RNASET2, RND1, RNF11, RNF115, RNF125, RNF130, RNF135, RNF144B, RNF145, RNF166, RNF168, RNF170, RNF19A, RNF19B, RNF20, RNPEP, ROGDI, RP2, RPA4, RPAP3, RPE, RPL19, RPL39L, RPP25, RPS10, RPS27L, RPS6KA1, RPS6KA2, RPS6KA4, RPS6KC1, RPUSD1, RRAGD, RRAS, RREB1, RRM1, RSAD1, RSPH3, RTKN, RTN2, RTN4R, RTP4, RUFY3, RUNX1, RUSC1, RXRA, RYBP, S1PR4, SAC3D1, SAE1, SAMD1, SAMD9, SAMM50, SAMSN1, SAP30, SAR1A, SASH1, SASH3, SAV1, SBNO2, SCAMP3, SCAP, SCARB1, SCARB2, SCARF1, SCN1B, SCP2, SCRIB, SDC4, SDS, SDSL, SEC22C, SEC23B, SELENOI, SELPLG, SEMA3A, SEMA3C, SERPINA10, SERPINB1, SERPINB2, SERPINB8, SERPINB9, SERPINE1, SERPINF2, SERPINH1, SESN3, SESTD1, SFPQ, SFT2D2, SGK1, SGPP2, SGTB, SH2D3A, SH2D3C, SH3TC1, SHB, SIAH2, SIK3, SINHCAF, SIPA1L1, SIPA1L2, SIVA1, SKIC8, SKIL, SLAMF1, SLAMF7, SLAMF8, SLC11A2, SLC16A6, SLC19A1, SLC1A3, SLC1A5, SLC20A1, SLC22A5, SLC23A2, SLC25A1, SLC25A17, SLC25A19, SLC25A20, SLC25A28, SLC26A2, SLC26A6, SLC27A1, SLC29A3, SLC2A6, SLC2A8, SLC33A2, SLC35A1, SLC35C1, SLC37A1, SLC38A12, SLC38A5, SLC39A11, SLC39A8, SLC41A2, SLC43A1, SLC43A3, SLC45A3, SLC46A1, SLC46A3, SLC48A1, SLC66A3, SLC7A1, SLC7A5, SLC7A8, SLC9D1, SLCO2B1, SLCO3A1, SLCO4A1, SLFN5, SMARCA2, SMARCA5, SMC2, SMG1, SMG9, SMPD1, SMUG1, SMURF1, SMYD2, SNAI1, SNAI3, SNAPC2, SNIP1, SNN, SNRNP25, SNRPC, SNTB2, SNX16, SNX2, SNX24, SNX27, SOCS1, SOCS2, SOCS3, SOD2, SON, SP100, SP140, SPAG1, SPAG9, SPHK1, SPHK2, SPIRE1, SPOPL, SPR, SPRED2, SPSB1, SPSB2, SQOR, SRC, SREBF2, SRGAP1, SRGN, SRI, SRSF12, SSBP2, SSH2, SSH3, SSTR2, ST14, ST3GAL2, ST3GAL4, ST7, ST8SIA4, STARD7, STAT4, STAT5A, STBD1, STK10, STK17A, STK17B, STK24, STK32C, STK36, STK40, STRADB, STUB1, STX10, STX11, STX12, STX17, STX7, STX8, SUFU, SUMF1, SUMO4, SVIL, TAB1, TACC3, TAF1A, TAMALIN, TANC1, TAP2, TAPBP, TARBP2, TBC1D14, TBC1D17, TBC1D19, TBC1D2, TBC1D2B, TBC1D9, TBCE, TBL1XR1, TBL2, TCEAL1, TCEAL4, TCEAL8, TCERG1, TCF7L2, TCTN3, TDP1, TDRD3, TDRD7, TEF, TENT4A, TEX14, TEX2, TEX264, TEX30, TFEC, TGFBR1, TGFBR2, TGFBRAP1, TGIF1, THAP11, THEM6, THRA, THUMPD2, THYN1, TIFA, TIGD2, TIMCC, TIMM21, TIMP2, TIPARP, TIPE1, TIPE2, TIPRL, TJP1, TJP2, TK2, TKT, TLE4, TLN2, TLNRD1, TLR5, TLR6, TMC6, TMCC2, TMED3, TMEM101, TMEM106A, TMEM107, TMEM109, TMEM121B, TMEM129, TMEM138, TMEM141, TMEM144, TMEM14C, TMEM160, TMEM177, TMEM186, TMEM201, TMEM217, TMEM237, TMEM37, TMEM47, TMEM51, TMEM53, TMEM59, TMEM63B, TMEM70, TMEM86A, TMEM88, TMUB1, TNF, TNFAIP1, TNFAIP2, TNFAIP3, TNFAIP6, TNFAIP8, TNFRSF18, TNFRSF4, TNFRSF9, TNFSF12, TNFSF15, TNFSF18, TNFSF9, TNIP1, TNIP2, TNIP3, TNS3, TOP1, TOR2A, TP53BP2, TP53INP1, TP53INP2, TPD52L2, TPI1, TPK1, TPM4, TPST2, TRA2A, TRA2B, TRABD, TRADD, TRAF1, TRAF3IP2, TRAFD1, TRAM2, TRAPPC2L, TRERF1, TRIM26, TRIM32, TRIM35, TRIM36, TRIM47, TRIM56, TRIM65, TRIM69, TRIP10, TRNP1, TSC22D2, TSC22D3, TSG101, TSHZ1, TSPAN14, TSPAN17, TSPAN4, TSPO, TTC13, TTC5, TTLL12, TUBA1A, TUBA1B, TUBB, TUBB2A, TUBB6, TUBG1, TULP2, TULP4, TUSC1, TUT7, TWF2, TYW2, UAP1, UAP1L1, UBAC1, UBAC2, UBASH3B, UBE2M, UBE2Z, UBL7, UBLCP1, UBQLN4, UBR4, UBR7, UBTD1, UBTD2, UBTF, UBXN6, UCP2, UFC1, UFSP2, UGP2, ULK1, ULK2, UNC45A, UPB1, URGCP, UROD, UROS, USO1, USP12, USP18, USP21, USP3, USP4, USP5, UVRAG, UXS1, VAMP8, VASH1, VASP, VAV3, VCL, VCP, VPS26B, VPS41, VPS45, VWA5A, WARS1, WAS, WDFY2, WDR36, WDR7, WDR81, WDR83, WDR91, WDTC1, WFS1, WNT5B, WTAP, XBP1, XRCC1, XRN1, YIF1B, YPEL3, YPEL4, YWHAH, ZBTB10, ZBTB4, ZBTB43, ZBTB47, ZBTB48, ZC3H12A, ZC3HAV1, ZDHHC12, ZDHHC16, ZDHHC7, ZFAND2B, ZFAND5, ZFP30, ZFX, ZFYVE19, ZHX2, ZHX3, ZKSCAN4, ZMAT3, ZMIZ1, ZMPSTE24, ZMYM2, ZMYM3, ZMYND19, ZNF174, ZNF184, ZNF205, ZNF207, ZNF217, ZNF219, ZNF232, ZNF25, ZNF277, ZNF32, ZNF331, ZNF335, ZNF34, ZNF358, ZNF395, ZNF410, ZNF428, ZNF446, ZNF467, ZNF48, ZNF503, ZNF510, ZNF511, ZNF524, ZNF570, ZNF579, ZNF581, ZNF584, ZNF589, ZNF605, ZNF627, ZNF641, ZNF652, ZNF658, ZNF668, ZNF746, ZNF77, ZNF775, ZNF816, ZNFX1, ZSCAN5A, ZYG11B

Column: pnas.2404841121.sd01.xlsx-Supplemental_Table_9_SFig2-Unnamed_2
Genes (183): AKT1, AKT1S1, ALDH1A1, ALDH2, ALK, ANXA1, AOX1, AR, ASH2L, ATG12, ATG3, ATG7, ATM, ATR, AURKA, AXL, BAD, BAK1, BAX, BCL2, BCL2L1, BECN1, BRAF, BRCA1, BRCA2, CASP3, CASP7, CAV1, CBX3, CCNC, CD24, CDH1, CDH2, CDKN1A, CDKN1B, CHAF1A, CHEK1, CHEK2, CHUK, CLDN1, CREBBP, CTBP2, CTNNB1, DEPTOR, DNMT1, DNMT3A, DNMT3B, EGFR, EHMT2, EIF4EBP1, EP300, EPAS1, ERBB2, ERBB3, ESR1, EZH2, FAS, FBXO11, FGFR1, FOS, FOXK2, FOXO1, FYN, GATA3, GLDC, GLS, GSK3A, HDAC1, HDAC3, HDAC4, HDAC6, HIF1A, HK2, IDH1, IGF1R, IKBKB, ILK, ITGA4, ITGA5, ITGAV, ITGB1, ITGB3, ITGB4, JAK1, JUN, KAT2A, KAT2B, KDM1A, KDM4A, KDM4B, KDM5A, KDM5C, KDR, KIT, KLF4, LAMC2, LCN1, LDHA, LRP6, MAP1LC3A, MAP1LC3B, MAP2K1, MAP2K6, MAPK1, MAPK14, MAPK8, MED1, MED12, MED23, MET, MKI67, MLST8, MMP9, MTOR, MYC, NCOA1, NCOA2, NCOA3, NFKBIA, NOTCH1, PDGFRA, PDGFRB, PDK1, PFKFB1, PGR, PHF2, PHF8, PHGDH, PIAS1, PIK3CA, PIK3R1, PKM, PPP1R10, PRKAA1, PRKAB1, PRKDC, PTEN, PTGS2, PTK2, RB1, RELA, RET, RPS6KB1, RPTOR, RRM2, S100A4, S100A7, SCD, SERPINA1, SETD1A, SHC1, SIN3B, SIRT6, SMAD2, SMARCA1, SMARCA4, SMARCC1, SMARCC2, SMARCE1, SNAI2, SOCS1, SOX2, SOX9, SQSTM1, SRC, SRD5A1, STAT1, STAT2, STAT3, STAT4, STAT5A, STAT6, TJP1, TNFSF11, TP53, TSC2, TWIST1, ULK1, VIM, WNT5A, YAP1, YWHAZ, ZEB1

Column: pnas.2404841121.sd01.xlsx-Supplemental_Table11-Unnamed_1
Genes (426): ABHD10, ABR, ACOT11, ACTR3B, ACY3, ACYP2, ADAR, ADD3, ADGRL3, ADK, AGAP2, AGBL3, AGTPBP1, AIFM1, AKR7A3, ALDH9A1, AMD1, ANKRD11, ANKRD16, ANKRD30A, ANKRD37, ANO3, AP4E1, APOBEC4, ARB2A, ARHGEF1, ARHGEF7, ARVCF, ASAP3, ASPSCR1, ATM, ATP11A, AZGP1, BAIAP2L1, BBLN, BCOR, BICD1, BPHL, BRCA1, BRSK2, C10orf67, C12orf75, C16orf46, C3, C3orf62, C4orf36, CACNB2, CASP8AP2, CATSPER2, CATSPERE, CBLB, CCDC43, CCDC59, CD37, CD5, CDC16, CDCA7, CDIN1, CDKL5, CENPB, CETN3, CFAP74, CHFR, CHLSN, CHMP1A, CHMP5, CIRSR, CLDN1, CLIC6, CLMN, CNDP2, CNGB1, CNST, COMT, COMTD1, COTL1, COX7A2L, COX7B2, CPE, CPEB1, CPSF4, CRYM, CSNK1E, CTBP2, CTDSPL2, CXCL11, CYC1, CYP17A1, CYP2E1, CYTH3, DAAM2, DBT, DCTPP1, DDX3X, DEFA1B, DES, DHRS4, DIRAS3, DLL1, DNAJC10, DNMT3A, DOCK6, DOCK9, DOHH, DPAGT1, DPF3, DQX1, DTX2, E2F8, ECT2L, EDA, EED, EIF2AK4, EIF3A, EIF3M, ELMO1, ELP4, ENOSF1, ENOX2, EPB41L4A, EPHA2, ERI3, ERICH1, ETV6, EXD3, EXOC4, EZR, FAAP20, FADD, FAM222B, FAM32A, FARSB, FGF5, FHAD1, FHIP1A, FILIP1L, FKBP1C, FMO5, FOXF1, FOXN3, FPGS, GALM, GALNT9, GARIN3, GBP2, GBP6, GFI1, GFUS, GLUL, GNGT1, GOT2, GPAT4, GPATCH2L, GTF2H4, H2BC12, H2BC14, H3-4, H4C7, HLA-C, HLA-DPA1, HLA-DPB1, HLA-DQB1, HLA-DRB1, HNRNPH2, HNRNPH3, HOOK2, HOXA3, HOXB7, HPCA, HSD17B11, HSPA1L, HTR2B, IBA57, IFI44L, IFRD2, IL13RA1, IL33R, IL7R, INPP4B, INPP5F, IPO5, IQCF1, IRF1, IRF2BP1, ISM1, ITGB7, JARID2, KARS1, KCNB2, KCNE1, KCNQ1, KDM8, KIF13A, KIF25, KLHDC4, KRT33B, KRTAP1-1, KRTAP4-8, L3MBTL4, LAMTOR5, LETM1, LITAF, LOC102724971, LPCAT1, LRRC23, LRRC37B, LRRC8D, LSM5, LTF, LY6G5C, MAFK, MAST4, MGLL, MICB, MID1IP1, MIPOL1, MKRN1, MLPH, MOB1B, MROH6, MRPL17, MRPL58, MRTFB, MSH5, MTFR2, MTPAP, MTRR, MUC16, MUC4, MUL1, MYADML2, MYH11, NACA, NAP1L4, NAXD, NCOA7, NDUFV2, NEK10, NELFE, NFYC, NLRC4, NMT1, NPM1, NR2F1, NR2F2, NRXN1, NTMT1, NUSAP1, NXPE1, NYX, OAF, ODAD2, OFD1, OLAH, OPCML, OR10K1, OR2T34, OTULINL, P2RX4, P2RY14, P2RY2, P4HA2, P4HA3, PABIR1, PACS2, PALLD, PCDHA4, PCGF3, PCNX1, PCSK1, PDLIM5, PFKFB3, PHYH, PIGU, PIK3R2, PKIG, PKNOX2, PLA2G4A, PLA2G6, PLEKHA6, PMS1, PNPLA8, POLR3C, POMT2, POR, POU2F3, PPIP5K1, PPM1M, PPP1R42, PPP2R2A, PPP6R2, PPT2, PRDM16, PRKAG3, PRKX, PROSER2, PRPF40A, PSAP, PSMC2, PTK2, PTPN14, RAB15, RABGAP1, RAD51B, RAD54L2, RALBP1, RASGEF1A, RASGEF1B, RASGEF1C, RASGRF1, RBFOX3, REXO4, RFTN1, RFX5, RGS11, RGS3, RHEX, RHOJ, RIDA, RIIAD1, RIN3, RMDN1, RPL23A, RPL7L1, RPLP1, RPS25, RRAS2, RTTN, RUBCNL, RUFY1, RUFY3, S100A6, SCARF2, SCML1, SDHA, SECTM1, SEMA3A, SEPSECS, SERPINE2, SETD4, SFI1, SFRP4, SGO2, SH3GLB1, SHOC2, SIAH1, SIRT7, SLC16A1, SLC25A2, SLC29A4, SLC4A5, SLC67A1, SLCO2A1, SLCO4A1, SMG9, SMIM43, SNIP1, SNTB2, SOX10, SP100, SPIDR, SRP68, ST3GAL4, ST6GALNAC5, STK24, STYK1, SULF1, SUN1, SYCE1, TAF1, TANC1, TAP2, TBC1D14, TBCCD1, TDP1, TIAM1, TKT, TKTL1, TMEM230, TMPRSS3, TNFRSF8, TNIP2, TP73, TPO, TSACC, TSHZ1, TSNAX, TTC27, TTLL10, TUBGCP5, UBIAD1, UBQLN1, UIMC1, UPP1, USP24, USP42, UVSSA, VBP1, WDR12, WDR27, WDR45B, WDR47, WDR74, ZAP70, ZBTB48, ZFPM1, ZFYVE21, ZGRF1, ZKSCAN3, ZNF132, ZNF169, ZNF195, ZNF20, ZNF302, ZNF383, ZNF384, ZNF438, ZNF584, ZNF586, ZNF610, ZNF611, ZNF704, ZNF75D, ZNF765, ZNF83, ZRANB3
